Paper: PMC12034932
Gene lists read by software from the paper's tables and supplementary files (Rummagene). Names were converted to human gene symbols, whatever the organism studied; row order is not kept.

Column: Table1.xlsx-ST_3-Unnamed_0; Table1.xlsx-ST_8-Unnamed_0
Genes (40): ABL2 AKT1 ARID2 ATM BRAF CHEK2 CUX1 DGCR8 DNMT3A EIF1AX EPHA7 FAM186A FAT3 HERC2 HRAS HSP90AA1 KMT2A KMT2C KRAS LRP1B MAP3K1 NEFH NF1 NRAS PABPC1 PAK2 PDE4DIP PDPR PPP2R1A PRR14 PTEN RBFOX2 RET RGPD3 RHPN2 SETBP1 STAG2 TP53 USP6 WNK2

Column: Table1.xlsx-ST_4-Unnamed_0
Genes (39): ABL2 AKT1 ARID2 ATM BRAF CHEK2 CUX1 DNMT3A EIF1AX EPHA7 FAM186A FAT3 HERC2 HRAS HSP90AA1 KMT2A KMT2C KRAS LRP1B MAP3K1 NEFH NF1 NRAS PABPC1 PAK2 PDE4DIP PDPR PPP2R1A PRR14 PTEN RBFOX2 RET RGPD3 RHPN2 SETBP1 STAG2 TP53 USP6 WNK2

Column: Table1.xlsx-ST_4-Unnamed_82
Genes (45): ABL2 AKT1 ARID2 ATM ATP1B2 BRAF C11orf65 CHEK2 CUX1 DGCR8 DNMT3A EIF1AX EPHA7 FAM186A FAT3 HERC2 HRAS HSP90AA1 KMT2A KMT2C KRAS LRP1B MAP3K1 NEFH NF1 NPAT NRAS PABPC1 PAK2 PDE4DIP PDPR PPP2R1A PRR14 PTEN RBFOX2 RET RGPD3 RHPN2 SETBP1 SH2B2 STAG2 TP53 USP6 WDR20 WNK2

Column: Table1.xlsx-ST_5-Unnamed_2; Table1.xlsx-ST_5-Unnamed_96
Genes (28): ABL2 AKT1 ARID2 ATM CHEK2 CUX1 DNMT3A EPHA7 FAT3 HERC2 HSP90AA1 KMT2A KMT2C KRAS LRP1B MAP3K1 NF1 NRAS PABPC1 PPP2R1A PTEN RET RGPD3 SETBP1 STAG2 TP53 USP6 WNK2

Column: Table1.xlsx-ST_5-Unnamed_84
Genes (29): ABL2 AKT1 ARID2 ATM CHEK2 CUX1 DGCR8 DNMT3A EPHA7 FAT3 HERC2 HSP90AA1 KMT2A KMT2C KRAS LRP1B MAP3K1 NF1 NRAS PABPC1 PPP2R1A PTEN RET RGPD3 SETBP1 STAG2 TP53 USP6 WNK2

Column: Table1.xlsx-ST_7-Unnamed_0; Table1.xlsx-ST_8-Unnamed_2; Table1.xlsx-ST_9-Unnamed_0
Genes (30): ABL2 AKT1 ARID2 ATM BRAF CHEK2 CUX1 DGCR8 DNMT3A EPHA7 FAT3 HERC2 HSP90AA1 KMT2A KMT2C KRAS LRP1B MAP3K1 NF1 NRAS PABPC1 PPP2R1A PTEN RET RGPD3 SETBP1 STAG2 TP53 USP6 WNK2

Column: Table1.xlsx-ST_8-Unnamed_4
Genes (40): AIRE BAAT BBS1 BBS10 BBS12 BBS5 BLOC1S3 CHAT FOXG1 GP1BA HMX1 HPS6 HYLS1 IRF6 KCNH2 LRP5 MUSK NDUFA2 NDUFS4 NDUFS7 NDUFV1 NLRP3 NPHS1 NPHS2 OCRL PCDH15 PEX16 PITX2 POLR1D PRG4 PROK2 RAPSN RNASEH2B SIX5 SLC12A3 SLC2A10 TBX4 TCOF1 TREX1 USH1C
